Paper: PMC7131892 (part 167 of 222)
Gene lists read by software from the paper's tables and supplementary files (Rummagene). Names were converted to human gene symbols, whatever the organism studied; row order is not kept.

Column: NIHMS1554664-supplement-Sup_DataSet_4.xlsx-GO_ALS_AB-Unnamed_41
Genes (147): A4GALT, ADAM15, ADD1, ADPRS, AFAP1L1, AGPAT5, AIMP2, AKAP13, AKAP8, AKR1C3, ALDOA, APOB, APOE, ARAP1, ARRB2, ASIC2, ATP2A2, B3GALT1, BAHD1, BBS4, BMP4, BOK, C14orf39, CAMTA2, CCNB1IP1, CDKN1B, CGA, CHCHD2, CHCHD4, CHMP3, CITED2, CLIP2, CLOCK, COL3A1, CRTC1, CYLD, ECE1, ENHO, EP300, ERAP1, FAU, FBXO7, FCGR1A, FER, FGFR2, FOXC2, GCA, GCSH, GNPNAT1, GPX3, GTF2H2, HCN1, HEYL, HIF1A, HNF1A, IL10, IMPA2, INSR, KANSL2, KAT2B, KCNE1, KCNH1, KCNJ2, KCNJ5, KCNK1, KERA, KIF5A, KLHL1, LDLRAD4, MAN1A1, MEIOC, METTL16, MIEF1, MRPS34, MTTP, MVK, MYOCD, NFKB1, NMUR2, NOP10, NPHP1, NSD1, NTSR1, NUP37, OPA1, OSBPL2, P2RX6, P2RX7, PALM, PCBP2, PCSK6, PDE6H, PGLYRP3, PLA2G1B, PLCG1, PLEKHA4, PLOD1, POU1F1, PPARGC1A, PPM1A, PPP1R1B, PRKAA2, PRKAR1A, PYROXD1, RFFL, RNF13, RNF19B, RNF213, RPS17, RPS21, RTN4, RUNX1, SCN1B, SFRP1, SGO2, SHH, SIL1, SIRT1, SIX2, SLC1A2, SLC26A11, SLC6A1, SNAI1, SNAP25, SNRPD2, SRC, SREBF1, STXBP1, THG1L, TMED10, TNIP2, TNN, TNRC6A, TP53, TRAK1, TRIB3, TRIP11, TSPAN5, TWSG1, UBE2B, UBE2D3, WDR24, WNT1, XPO1, XXYLT1, YPEL3, ZMYND15

Column: NIHMS1554664-supplement-Sup_DataSet_4.xlsx-GO_ALS_AB-Unnamed_42
Genes (143): ABLIM2, ACAT1, ADH7, AGL, AKT1, ANKRD13C, ANKRD33, ANKS1B, AP3M1, ARFGAP1, ARHGEF7, ARNT, ATP1B2, BATF, BMP2, BMP4, BUD31, CACNA1A, CACTIN, CAT, CAV1, CENPA, CHST11, CHSY3, CLCN3, CLN6, CNIH2, COCH, CORIN, CTBS, CTNNA3, CYP4B1, DCAF4, DDIT3, DNM1, DOCK2, EGFR, ERAP2, ERGIC1, EXOSC3, FBXW7, FCN2, FOXO3, FURIN, FXYD4, G6PC1, GADD45A, GALNS, GHR, GNB3, GPATCH3, GREM1, GZMB, HACE1, HDAC1, HELLS, HLF, HNF4A, HPGD, HRH2, ICAM1, IKZF1, IL13, IL7, IRAK3, IREB2, KCNV1, LDB3, LMOD2, MAPK15, MAVS, MCM6, MEIOC, MERTK, MICU2, MYBBP1A, MYO1F, NAA30, NAA35, NBAS, NCOA1, NCOR1, NIPBL, NPPA, NSUN4, NTRK1, ONECUT1, PAK2, PAXX, PDGFB, PFDN5, PIK3R2, PIN1, PLA2G5, PLCZ1, PLEKHH2, PLPP2, PRDM12, PRMT2, PRNP, PTGS2, PUS7, RBX1, REC8, RHBDF2, ROBO1, RPL6, RPS7, SACK1D, SAP30, SEC13, SIX4, SLC12A4, SLC16A8, SLC9A8, SLCO2A1, SMPD2, SNRPB, SPX, SRSF5, STARD3, STAU1, SV2A, TAOK3, TBL2, TCIRG1, TMEM108, TNFRSF11B, TNFRSF1A, TNPO1, TP53, TRAF6, TRAPPC6B, TXN2, TXNDC16, UGT1A1, UGT8, UPP1, USP5, WASHC2A, WDR45B, YBX1, ZNF451

Column: NIHMS1554664-supplement-Sup_DataSet_4.xlsx-GO_ALS_AB-Unnamed_43
Genes (143): ADORA1, AKAP13, AKT1, ANGPTL3, AP1G1, APRT, ARHGEF7, ARL6IP5, ASB2, BCR, BLOC1S4, BMP2, BOK, BRAF, C2CD5, CA9, CAMTA2, CANX, CHRNB4, CITED2, CLTA, COA6, COL5A1, COL7A1, CPA6, CPNE6, CRH, CTNNB1, DAZL, DNMT1, DPP6, DRD3, EDEM2, EGFR, EIF3A, ELMO1, ESCO1, FBLL1, FBXL12, FOXC2, FOXN1, GCN1, GDF5, GK2, GLRA1, GLS, GPAM, GPR3, GYG1, HCK, HEYL, HNF1A, HNRNPA2B1, HSPA8, HSPG2, HYAL1, ICAM1, IDH1, IFT54, IMPACT, ITGAM, KCNE4, KCNG4, KCNK15, KIF5A, KLHL42, KMT2D, KRT19, LAMTOR1, LARS1, LEP, LIMK2, LRP4, LRRC39, MAN1C1, MAPK15, MAPK3, MECOM, MKKS, MLC1, MOGAT3, MSH2, MYH6, MYORG, MYOZ3, NAT10, NIPBL, NNT, OPA1, ORC2, P2RX1, PABPN1, PGLYRP2, PIGM, PKIB, PLCB3, PLCB4, PLD2, PPARD, PPM1A, PPOX, PRDM16, PRKAA1, PRKCZ, PRKD1, PRKN, RAB1B, RAD21, RARB, RASSF2, REXO2, RNF41, RPL26, RPS27, RPS27A, SCN5A, SCP2D1, SGMS1, SMAD2, SMARCD1, SNAI1, SNCA, SNRPB2, SPAG5, SRSF5, ST8SIA3, STIM2, SUN2, TFAP4, TGFB1, TPRN, TRDMT1, TRIM62, TRMT1L, TRPM4, TSPO, UBB, USP14, VEGFA, VMA12, WDTC1, WHAMM, YTHDC1

Column: NIHMS1554664-supplement-Sup_DataSet_4.xlsx-GO_ALS_AB-Unnamed_44
Genes (142): ABCG5, ADIRF, AGBL2, AGO1, AHNAK, APEH, ARHGAP5, ARL2BP, ATF6, ATG12, BMP4, BRAP, C9orf72, CALR, CARD8, CDC16, CENPT, CHGA, CHGB, CNTNAP1, COLEC12, CSRNP2, CTSK, CXCL12, DAO, DCTN5, DDX5, DGKQ, DHH, DNAH3, DNMT3B, DTYMK, EDN1, EDNRA, EEF1A2, ENHO, FA2H, FMNL3, FOXC2, FXYD5, GBA1, GCKR, GDNF, GLRB, GOLGA8B, GORASP1, GPLD1, HDAC4, HDGF, HEY1, HGS, HMGB1, HMGCS1, HNRNPK, HNRNPR, HTRA3, HYAL2, IL1A, IRAK3, KCNJ1, KCNK17, KCNMA1, KCNS3, KL, LARGE1, LILRA4, LIMD1, MACROH2A1, MAGOH, MAPT, MB, MCCC1, MPP7, MRPS11, MTA1, MTERF4, MTHFR, MTOR, MYBL1, NACC2, NFE2L2, NLRP3, NPY5R, NSL1, OPTN, P2RX4, PAK1, PGAP6, PIP5K1B, PLCB1, PLK1, PRMT7, PTGES3L-AARSD1, PTP4A3, PXDNL, QTRT1, RAB3D, RAB3GAP1, RAC1, RADIL, RAE1, RASGRP4, RDH10, RNF125, RNF24, RPL27, SEC24C, SEMA6A, SIRAL1, SIRT1, SIRT5, SIRT6, SLC10A1, SLC25A38, SLCO3A1, SMAD7, SNCA, SORT1, SPACA1, SPRED1, SPRY2, SULT1A1, SYNDIG1, TAB1, TAF5, TAF5L, TCAP, THRA, TLR6, TM9SF4, TMEM190, TRAP1, TRPM4, TUBD1, TWSG1, UVSSA, VAMP5, WNT2B, WNT3A, XPC, ZBED3, ZP4

Column: NIHMS1554664-supplement-Sup_DataSet_4.xlsx-GO_ALS_AB-Unnamed_45
Genes (139): ABL1, ABLIM2, AKR1B10, AKT1, ALOXE3, ANO1, ARG2, AXIN1, BCL6, BHMT2, BIRC5, BLOC1S3, BMP4, C10orf90, C2CD5, CAV1, CD36, CDKN1C, CENPF, CHAD, CHRNA6, CHST11, CTCF, CTNNB1, CTSB, CUL2, CYP4V2, DCAF8, DCTN5, DDRGK1, DDX42, DLG5, DMTN, DSC2, EIF4E, EPC2, ERP29, EZR, F2R, FGFR3, FLNC, FN1, FNTA, GBA1, GC, GDPD1, GHR, GLUL, GOLGA7, HAMP, HMGCR, HSPA2, IGSF22, IL18, IL1R2, IL6ST, INPP4B, INPP5F, INSIG1, IRX5, JAG2, KAT14, KCNMA1, KCNMB3, KCNS2, KIF20A, KIF6, LGR6, LRP1, LYZL1, MAPK15, MAPK3, MEF2A, MIB1, MKNK2, MLX, MOBP, MRPS16, MTTP, NANOG, NANOS2, NCF4, NDRG1, NDUFS5, NLRC4, NOTCH1, NUDC, NUTF2, PANX1, PAOX, PAQR5, PDCD6, PDYN, PGLYRP4, PHB1, PLA2G4A, PLA2G6, PNPLA7, POGLUT2, POR, PRKN, PROX1, RAB1A, RAB3GAP2, RALY, RASGRP1, RGCC, RILP, RIOK3, RNF125, RNF19B, RPS14, RRBP1, SEH1L, SEPSECS, SHOX2, SIN3A, SIRT4, SLC10A1, SLC7A6, SMARCA5, SMC1B, SPON2, STAT5A, STX4, SYK, TAFA3, TAL1, TAOK2, TMEM175, TPP1, TRMT13, TRPC1, UBA5, USF1, WNT10B, WNT7A, XRCC2, YWHAE

Column: NIHMS1554664-supplement-Sup_DataSet_4.xlsx-GO_ALS_AB-Unnamed_46
Genes (138): ABCC1, ABRA, ACOD1, ACP6, ADH4, AGO3, AKAP6, ALAD, ALG2, ALOX12B, ANXA2, APPL1, ARHGEF7, ARL6, ATP1B2, AVPR1A, B4GALNT1, BLOC1S2, BMAL1, BMP2, BRK1, CAMP, CANX, CAV2, CAV3, CCAR2, CD3G, CHEK1, CHRNB2, CKAP4, CRH, CSF1R, CTSV, CYP4F2, DLG4, DLK1, DNAJB11, DPEP2, EEF2K, ELP4, ENPP3, ESR1, ESR2, ESRP2, FBXO31, FBXO32, FBXO44, FBXW7, FEN1, FZR1, GCG, GDF1, GGT5, GNPNAT1, GRK4, HOXA3, HOXD3, HPD, IDUA, IL1R1, IL2RA, IL4, IL6R, ING2, IPO11, ITGA6, KANSL1, KCNA1, KCND3, KCNJ6, KLC2, KLHL1, KMO, LRRK2, MAEA, MAPK3, ME2, MEN1, MMP16, MYO1A, MYOZ3, MYRIP, NFKBIA, NKX3-1, NMT1, NOS1, NPC1, NUP93, PDPN, PGAP2, PIK3R1, PINX1, PIWIL2, PLBD2, PNPLA8, POLR1A, PPARGC1A, PPP2R5B, PPP2R5C, PRELID1, PRLR, PSMC3, PTPN1, RAB3GAP2, RAD54B, RANGRF, REST, RFX4, RNF133, RPS12, RPS17, SEC31A, SERPINE1, SETD2, SFRP1, SIRT1, SIX2, SMAD2, SMG8, SMN2, SMPDL3B, SNRPN, TADA1, TMED5, TMOD2, TNFAIP3, TRAF6, TRIM68, TSPO, UBE2I, USF1, VGLL2, VIL1, WARS1, WDTC1, WFS1, ZC3H13, ZNF366

Column: NIHMS1554664-supplement-Sup_DataSet_4.xlsx-GO_ALS_AB-Unnamed_47
Genes (130): AAMP, ABCG8, ADORA1, AOAH, APEX1, ARL6IP1, ARPC2, ATP6V0E1, AXIN2, BECN1, CAV1, CAV3, CCN1, CD1E, CHCHD7, CHKA, CHRM3, CIDEA, CITED4, CLN8, CNTNAP2, CRYAB, CYP3A4, CYP4A11, DCTN1, DCTN6, DDIT3, DERL1, DNAH6, DNAI2, DPP6, DRD2, EGFR, EPRS1, ERBIN, EZR, FA2H, FGF1, FGF10, FOS, FOXA1, GABARAP, GABRA2, GADD45B, GART, GDF15, GLB1, GSTP1, HMGB2, HOMER2, HRAS, ID1, IL36R, KAT7, KCNB1, KDM3A, KLB, KLF2, KMT2D, LAMP5, LIPA, LRRK2, LRTM1, LUZP1, MAPK8, MBD4, MED10, METTL8, MMP14, MOBP, MPPE1, MRPL22, MUL1, MYO18A, NAA11, NAALADL1, NKX2-5, NMT2, NPC1, NPHS1, NUP43, NUTF2, OPA1, P2RX3, P3H2, PALLD, PARP2, PBX1, PGF, PLA2G2D, PLTP, POLDIP3, PPARGC1A, PRKN, PUS3, PYCARD, RBM22, RNF31, RPL26, RPS23, RPSA, SCNN1A, SDR16C5, SEC24B, SIRT2, SKI, SLC38A7, SLC39A5, SNAP25, SPIDR, SRF, STUB1, STX1A, STX4, SYCP1, TBX1, TENT2, TEP1, TGFB1, TGFBR2, THOC1, THUMPD3, TRAF6, TRIM32, UBC, WEE2, WNT2B, WWC2, ZBTB7B, ZFYVE21

Column: NIHMS1554664-supplement-Sup_DataSet_4.xlsx-GO_ALS_AB-Unnamed_48
Genes (130): ACTG1, ADRA1A, ADRA2A, AGRP, AHSG, AIPL1, AKAP8, APOE, AQP5, AQP9, ARID5A, ARL6, ATP13A2, AUH, AXL, BAAT, BAG3, BCKDHB, BDH1, BFAR, CAPN3, CARS1, CD36, CDKN1B, CHD7, CHMP4B, CHTF8, CRKL, CSF3, CTBP1, DEFA5, DGKQ, DNAH12, DPP10, ELOF1, FAM89B, FBXO11, FBXO31, FGF6, FGF8, FOXF1, FOXN2, G2E3, G6PC1, GABRR2, GATM, GHRHR, GMPS, GPR4, GSS, HBA2, HPGD, HRH3, IDE, IFT140, INS, ITGB7, JUP, KAT2B, KAT6B, KCNA1, KCNC3, KCTD6, KIF21B, KIF22, KMO, KMT2A, LAMB1, LIN7B, LMOD2, LRRC38, LSM7, MALL, MAP1LC3B, MARCHF5, MELTF, MEN1, METTL3, MIB2, MOCS3, MT3, MYC, MYO18A, MYRIP, NCOA1, NOG, NOP53, NUCKS1, PCNA, PDE9A, PGAM1, PGPEP1L, PI4K2A, PLA2G2C, PLA2G6, PLAAT4, PYCARD, RIC1, RIPK2, RORC, RPL3, SAV1, SCAP, SCEL, SEC24C, SGK1, SH3GLB1, SHPK, SOX11, ST6GALNAC4, SUB1, TADA3, TAL1, TARDBP, TBC1D20, TESK2, TEX14, THBS1, TNNI3, TRH, TRMO, TRPC4, TRPM4, TWSG1, UPF3A, USP1, VDR, WASL, WEE2, ZDHHC7

Column: NIHMS1554664-supplement-Sup_DataSet_4.xlsx-GO_ALS_AB-Unnamed_49
Genes (131): AARS2, ACTN4, ACVR1B, ADORA1, AGBL4, ASRGL1, ATF1, BCL2, BDH2, BGLAP, BRCA2, BRMS1, BRPF1, BTBD16, BTBD18, BUB1, CACNA1A, CAD, CAMSAP2, CASC3, CCDC47, CCR5, CDKN2B, CDX1, CHPT1, CNGA4, COL5A1, CTSE, CTSS, CYP7B1, DAND5, DEFA4, DHPS, DNAJB1, DNM1, DNMT1, DPM2, DRD3, EIF3D, EPHA8, ERGIC3, FOXC2, GABRG2, GBA1, GBP3, GDF11, GFI1, GNAI2, GPR35, GRIN2B, GSDMD, HARS2, HECTD1, HES5, HOMER2, HSPA6, IKBKB, IL2, IMPACT, INPP5E, IRF4, IVL, JAM3, KCNA3, KCNT2, KIF18A, KIF5A, KLC2, LAMTOR1, LEP, LMOD2, LRPAP1, MAVS, MICALL2, MNT, MPPE1, MTSS1, MTTP, MUTYH, MYB, MYH6, NCOA7, NIPBL, NSMCE4A, OPTN, OSBPL10, OXCT1, OXT, PAX5, PDE4D, PJA2, PLA2G12B, PLA2G2A, PNPLA8, PTPRS, PYM1, RAMP2, RANBP1, RARA, RIF1, RPS15, RPS26, SERPINA1, SERPINF2, SFRP1, SH3RF1, SIRT1, SLC32A1, SNRPA1, SNX17, SPTSSB, SRF, SUFU, SYNDIG1, TACSTD2, TF, TFR2, THOP1, TIMM10, TIMP3, TJP1, TM7SF2, TNFSF11, TP53, TRIM25, TRPM4, UBE2W, WIPF2, WWP2, YAP1, ZBTB7C

Column: NIHMS1554664-supplement-Sup_DataSet_4.xlsx-GO_ALS_AB-Unnamed_50
Genes (128): ACADL, ACVR1B, ALKBH1, APP, ATP1B1, ATP6V1A, ATP8A2, BACE1, BDKRB1, BRPF3, CA2, CACTIN, CALB1, CALCA, CCL2, CCT6B, CD63, CDKN2A, CDX2, CHIT1, CLCN2, COL24A1, COL9A3, COPB1, CRKL, CUL4A, CYCS, CYP2C19, DACT1, DCTN1, DEFA5, DEFB1, DGKE, DLG4, DNAH7, DNMT3B, EGR1, ELOC, EMG1, ERFE, EXOSC10, F2R, GBF1, GC, GCK, GEMIN2, GGA2, GIPC1, GLTP, GOLGA7B, GPLD1, GRIK5, GYG1, HADHA, HAP1, HRC, HTR2A, IKZF4, IL18, IL36RN, ILK, JAK2, KANSL2, KCNA2, KCNJ9, KCNK5, KCNMB4, LIPG, LRP1, LTN1, MBD3, MIF, MMS19, MTSS1, MYBBP1A, MYBPHL, MYO1D, NAPEPLD, NCK2, NCOR1, NUP155, NUP88, P2RY6, PDCD5, PDGFD, PECR, PER1, PLA2G2E, PMAIP1, PSEN1, PSMD3, RACK1, RAD21L1, RAN, RARA, RFFL, RXRA, S100A10, SEPTIN7, SGMS1, SKOR1, SLC22A6, SLC29A1, SLC45A2, SLC6A1, SMC3, SMPD2, SOX11, SRRM1, TAF6L, TBP, TBX1, TFDP2, TGFB1, THG1L, THRSP, TNKS, TPMT, TRIM6, UBE2B, UBR5, USP8, UVSSA, WWP2, XRCC6, ZDHHC5, ZNF366, ZNF675

Column: NIHMS1554664-supplement-Sup_DataSet_4.xlsx-GO_ALS_AB-Unnamed_51
Genes (127): ABAT, ADORA1, AKIP1, APCS, AQP7, ARID2, BACH1, BCL2, CASP3, CCDC3, CCN3, CDC23, CERS5, CHRND, CHSY1, CISH, CLEC7A, COA4, CSF1, CTSB, DBP, DDRGK1, DEFA4, DIMT1, DNAH2, DNAJA3, DNM3, DPYSL5, EGF, EHD4, EIF5, ERLIN2, FAM162A, FBXO15, FBXW7, FGF12, FIG4, FXN, FZR1, GATA4, GPI, GSKIP, HBA1, HDLBP, HIP1, HORMAD2, HTR2A, ICAM1, IFI30, IL23A, KCNB1, KCNG2, KCNH3, KCNIP3, KCNK1, KL, KLHL41, KMT5B, LALBA, LDLRAP1, LIN7B, LPO, LRRC4C, LRRC52, LRRK2, MAL2, MEN1, MIF, MSRA, MTA1, MYBBP1A, MYH9, MYL11, NAA15, NDC80, NFKB1, NUP50, NUS1, OPA1, OTX1, PER1, PHF19, PI4K2A, PI4KB, PLA2G12A, PPP3CB, PTGIS, PTTG2, RACK1, RALB, RHOU, RNF114, RPS19, RPS21, S1PR1, S1PR3, SALL2, SERPINA1, SERPIND1, SIRT1, SMARCB1, SMPD4, SMURF1, SNAP25, SREBF1, SRF, ST8SIA2, STX1A, SYNCRIP, SYNGR2, TARS1, TGFB1, TGS1, TMED7, TMEM214, TNFRSF11A, TNNT3, TRIM13, TRMT5, TSG101, WIPF2, XPNPEP3, YWHAB, YWHAE, ZDHHC5, ZNF639, ZWINT

Column: NIHMS1554664-supplement-Sup_DataSet_4.xlsx-GO_ALS_AB-Unnamed_52
Genes (123): AAAS, ABCC4, AKT1, AQP3, ARSA, ATP1A3, BCL2, CCM2, CCR1, CCT7, CD36, CEACAM5, CEBPA, CENPK, CERS1, CHD2, CHI3L1, CHRND, CLCN3, CREB3L1, CRK, DCAF1, DEFA6, DHCR24, DHFR, DYNLL2, ENPP2, EPAS1, ERCC2, F5, FBXL19, FBXO11, FGF18, FOXP2, GCSAM, GGA3, GRIK2, GRIN3B, GSN, HABP4, HAMP, HASPIN, HBB, HMGCL, IGF2BP1, IGFBPL1, IL12A, IL6ST, KCNE1, KCNMB4, KIF18A, KIF18B, LDLRAP1, LEP, LGR5, LPAR1, MACROD1, MAPK1, MBIP, MEI4, METTL16, MRPL28, MYO1D, NAA30, NCK1, NCS1, NFE2L2, NKX3-1, NMU, NUDT16, NUMA1, NUP107, OC90, OCA2, P2RY6, PAEP, PCK1, PDGFA, PIGM, PINK1, PLA2G4A, PLA2G6, PMP2, PRDX2, PRKD1, PTK6, PTPRS, RANGAP1, RARS1, RPS29, RPS7, SESN3, SETD1A, SH3D19, SHMT2, SKOR2, SLC45A3, SLC6A2, SMPD1, SRC, SRP9, SRSF1, SUPT6H, TAF10, TFAP4, TFDP2, TGFB1, TNR, TP53INP1, TP63, TRIM71, TWIST1, TXK, UBE2R2, UQCC1, VDR, VMA22, WBP2, WFS1, WIPI2, WT1, XPO1, YWHAB

Column: NIHMS1554664-supplement-Sup_DataSet_4.xlsx-GO_ALS_AB-Unnamed_53
Genes (115): ADAMTS7, ADCY9, ADIPOR1, AHI1, AMH, AMN, APOA2, APOBEC3F, APOE, AQP1, AQP9, ARID3A, AXL, CAMK1D, CASP7, CAV1, CDC34, CDKN1B, CPT1A, CSNK1D, CTCFL, DARS1, DCP2, DDX25, DIABLO, DLG2, DNAI1, DNAJB2, EDEM1, EIF5, ERRFI1, ESCO1, F2RL2, FBXW4, FGF4, FGFBP1, GATAD2A, H3-3B, HCN1, HJURP, HMOX1, IBA57, IMPACT, IRS2, KANK2, KAT2B, KCNIP1, KCNQ4, KIF24, KLF2, KYAT1, LALBA, LEPR, LGR4, MAFF, MAPKBP1, MAPT, MARCHF6, MCMBP, MET, MLF1, MPDZ, MTG2, MYD88, MYL11, MYO1D, NCK1, NFE2L2, NR3C2, NRG2, NTRK1, NUP188, OPRL1, PCNT, PDCD6, PDCD7, PDGFB, PDS5B, PIK3R2, PLA2G2D, PLCB2, PLIN2, PPARGC1A, PRDM5, PTPRS, RAD1, RELA, RNASE3, RNF208, RPS25, RPS28, SIRT4, SLC30A4, SLC9A5, SLPI, SMARCB1, SMARCE1, SOX15, SRPRB, STX2, SULF1, SUMF1, SV2A, SYNCRIP, SYNE1, TADA3, TAF8, THBS4, TNNI3K, TPP1, TRIB3, TTYH3, UBA52, UGGT1, USF2

Column: NIHMS1554664-supplement-Sup_DataSet_4.xlsx-GO_ALS_AB-Unnamed_54
Genes (109): ABCG1, ABHD17B, APOA1, APOA2, APOL1, ATF3, AVPR1A, BNIP1, CAV1, CDK5R1, CHIA, CHRNB2, CHRNB4, COL2A1, CREB1, CRTC1, CYP4F2, DDRGK1, DEDD2, DRD2, DUSP6, DYNC2H1, ECPAS, EEF1A2, EFNA1, ENKD1, ENPP6, EPHA5, EPO, ESR1, FARSB, FGFR1, FZR1, GLI3, GPHRA, GPNMB, HES1, HPN, HSP90AB1, IL12B, IL1B, INSM1, IRF3, ITGAV, KCNA4, KCNK1, KCNK5, KDM5A, KLHL22, KLHL3, LRRC3, LRRK2, LTBP2, METTL21C, METTL3, MRPS17, MRPS33, MYH11, NAA16, NFE2L2, NOD1, NOP56, NR2F2, NSG1, NUP85, NUP98, OSGEPL1, PAH, PEG10, PHB2, PLA2G6, PLCE1, PMEL, PRDM15, PRMT7, PROM2, PSMD9, PYURF, RAD50, RARA, RASD2, RASGEF1A, RASSF2, RCOR2, RFLNB, RILPL2, RNASE6, RNF138, RPL38, RRAGA, RRS1, SASH1, SAT2, SCN7A, SCYL2, SDCBP, SDHAF3, SEH1L, SHANK2, SMC5, SNRPF, TAB1, TNKS2, TRAF6, UMOD, USP5, VMA22, ZDHHC12, ZDHHC2

Column: NIHMS1554664-supplement-Sup_DataSet_4.xlsx-GO_ALS_AB-Unnamed_55
Genes (106): ADIPOR1, ADORA1, APOA2, APOBEC3A, ASB15, ATG4B, BBS4, BCR, BRMS1, CA9, CAMK2N1, CAV1, CCL25, CD3G, CDK5RAP1, CELA1, CERS2, CHMP4B, CHRNB4, CITED2, COL2A1, CYP4A11, DARS2, DHTKD1, DNAH17, DVL1, EIF4A3, EP300, ETV5, FBXL15, FGF20, FGFR4, FMNL1, FOXO3, FOXRED2, GCK, GCSH, GLI2, GPLD1, GPR20, GUSB, HCN4, HPN, HRG, IDE, IL10, IL6, JUN, KAT5, KCNJ14, KCNV1, KDM4B, KIF25, KLB, KNSTRN, LACRT, LBH, LRRC8A, MACROH2A1, MAGOHB, MEF2D, MUC15, MYBPC3, MYL6B, NDRG1, NFE2L2, NPC2, OPA1, ORC1, PCLAF, PDCD10, PDPR, PHB2, PIGZ, PLA2G12B, PLA2G1B, PLA2G5, PPARD, PPIL2, PRKAA2, PTK2, PUM1, PUS7L, RAN, RBPJ, RIGI, RPL4, SCNN1G, SFRP2, SIRT1, SLC22A9, SLC8A2, SMPD1, SNCA, SPRED2, STX17, STX1A, SULT1B1, TGFB1, TGFB2, THBS1, THY1, UGCG, UGGT1, UROS, WNT9B

Column: NIHMS1554664-supplement-Sup_DataSet_4.xlsx-GO_ALS_AB-Unnamed_56
Genes (108): ABCA2, ABCC3, ABCG1, ACVR2B, ADA, ADGRG1, ADORA2A, ADSS1, AKT1, ANTXR1, APOBEC3F, AQP2, BDKRB2, BRD1, C1QBP, CASQ2, CAT, CCK, CDKAL1, CELF4, CEMIP2, CEP112, CHI3L1, COBL, CPEB3, CPT1C, CRHR1, CSNK1A1, CTSZ, DAAM2, DEFB4A, DHX36, DLD, DUSP16, EED, EPHA6, ERN1, EXOSC8, FBXO25, FLNB, FTO, GBGT1, GLP1R, GPAM, GTPBP3, H3-3B, HAMP, HEMGN, HOXA3, HOXB4, HOXB7, HSD3B2, IGF1R, ITGAV, JAK2, KCNB2, KCNG4, KCNH5, KIF19, LIF, LMAN1L, LRP5, LRRTM1, LY86, MDM2, MIS18BP1, MSTN, MUC3A, MYO18A, NACA, NAT8, NPY5R, NSG2, PCSK9, PGF, PHB2, PIPOX, PLCZ1, PLIN3, PLSCR4, PNMT, PRDM2, PRKAA2, PSMA6, RAD21L1, RBX1, RIGI, RPS17, SCARA3, SHANK1, SIN3A, SIRT1, SMAD7, SNRNP200, STARD9, STK24, STOX1, TADA2B, TEKT3, THRSP, TOR1A, TRPM6, TTYH2, UBE2S, UBE3A, ZBTB17, ZC3H10, ZW10

Column: NIHMS1554664-supplement-Sup_DataSet_4.xlsx-GO_ALS_AB-Unnamed_57
Genes (104): ABCG1, ANKRD2, AP1AR, ASB2, ATF3, ATP1A1, ATRAID, AURKA, BHLHE40, BMPR1A, CACNA1A, CARTPT, CASP2, CAV1, CCN1, CHD3, CNGB3, CNTN2, COL20A1, COX19, CREBZF, CSNK1D, CTNND2, CWC15, CXCL12, DEFB4A, DHX58, DNAAF4, DNAJB5, DNAJC3, DRD3, DUSP19, DYNLRB1, EGR1, EIF2AK4, ELANE, FBXL20, FGFR4, FGG, FH, FKBP1B, FOSL2, GLB1, GNRH1, GORASP1, GPLD1, GRM7, HBA2, HES5, HIP1R, HOXA5, ID3, IL12B, IL1A, INHBE, IRAK2, JAK2, KCNA10, KLHL1, LIPC, LYPLAL1, MAPK8, MARVELD1, MYD88, MYO18A, MYO1C, MYO5A, NAA20, NEURL1, NFKBIA, NFYB, NSUN5, NUP107, ODC1, OLFM4, PBK, PCSK6, PDE7B, PGAP2, PIGG, PIK3CA, PRDM12, PRDM15, PRKN, PSEN1, RAB18, RPL21, RPL35A, RSPO3, SCNN1B, SGO1, SHANK2, SLC2A9, SMC4, SORL1, SVIL, TAF5, TDG, TMOD1, TRAF6, TRMT1L, VCPKMT, WDTC1, ZBTB17

Column: NIHMS1554664-supplement-Sup_DataSet_4.xlsx-GO_ALS_AB-Unnamed_58
Genes (106): ABHD6, ABTB3, ACSL1, ACSM1, ACTB, ACVRL1, ADAM15, ADH7, APRT, ATP1B1, AVPR1A, CAMK2N2, CAT, CCNB1IP1, CD40, CDC42BPB, CENPA, CLIP1, COBL, CWC27, CYP3A4, DNAI1, DNAJC13, DNAJC3, DNMT1, DUSP19, DYNLL1, EGF, EGFR, EHD4, ELP3, EPHX2, ETS1, FGA, FOLR1, FOXO3, FURIN, GAA, GABBR2, GAL3ST2, GIPC1, GLYAT, HES5, HIF1AN, HMGCR, HNRNPD, HSP90AA1, IFI16, IGFBP5, KCND3, KCNH1, KCNJ5, KCNQ3, KCNS3, KEL, KIF5A, KLC1, KPNA2, LEP, LNPK, LYN, MAPK3, MAPT, MCRS1, METTL25B, MRPS18A, MYO6, N4BP2L2, NDUFAF1, NEIL1, NFE2L2, NFKB1, NUDT1, P2RX1, PAQR6, PARD6A, PDE3A, PDE4D, PITX3, PLA1A, PLCG2, POLH, PPP1R9B, RAB33B, RAB38, RANBP1, RNASE8, RNF167, RPS23, RTN4, SCGB1A1, SCYL1, SDR16C5, SEC14L1, SNW1, SNX8, SOX10, SRSF9, STK39, SYT4, TFAP2E, TRIM54, TRMT13, UBE2D3, UMOD, WTIP

Column: NIHMS1554664-supplement-Sup_DataSet_4.xlsx-GO_ALS_AB-Unnamed_59
Genes (103): ABCC3, ALB, ARPC4, ASIC2, ATP5F1D, AZIN2, BIRC5, BIRC7, BMP7, CASP3, CAT, CD81, CDC16, CLTC, CNIH3, CNTNAP2, CRTAM, CSGALNACT1, CYP3A4, CYP3A7, DCTN4, DDX19B, DEFB104A, DNAJA4, EEF2K, EIF3E, EPAS1, EXOSC9, FBXO4, FBXW7, FCGR3A, FGB, GCG, GDNF, GHSR, GLI3, HDAC3, HPSE, IL6, ITPR2, KAT14, KCNH1, KCNMB3, LBP, LRRC26, MAN2C1, MAPK1, MAPK7, MIF, MLH1, MPP2, MPPE1, MTF2, MTOR, MUCL1, MVD, MYO18A, MYO5A, MYPN, NMUR2, NPR1, NR5A2, ORC2, OTUD4, PCK1, PEX6, PLA2G7, PLA2R1, PNRC2, PPID, PRKDC, PRKN, PTPRC, RNF19B, RPS2, RPS6KA5, RSPO2, SEC13, SEMA7A, SERPINE1, SETDB1, SLC7A11, SMPDL3A, SMURF2, SOAT2, SRSF3, STK25, SUPT3H, TAT, TGFB1I1, THUMPD3, TMEM106B, TMEM108, TRIM32, TRIM65, TSC2, TSPO, TUBB2B, UGGT2, UGT1A9, WNT5A, ZDHHC22, ZNF304

Column: NIHMS1554664-supplement-Sup_DataSet_4.xlsx-GO_ALS_AB-Unnamed_60
Genes (102): ABCG8, ACR, ADAMTS7, ADORA2B, AFG3L2, AKR1D1, AKT1, ANK2, ANKRD54, ARF1, ARID5B, ARPC1A, ATP1A1, BCL2, BMPR1B, BNIP3, BST2, CCNB1, CNIH4, CNP, CPT2, CRTAM, CRYAB, CSPG4, CYGB, CYP7A1, DIXDC1, ELP2, ENG, ERBB2, GALNTL5, GBA1, GRIK1, GSPT1, HBA1, HCK, HSPA9, IL12RB2, ITPR2, KCNIP4, KCNK15, KCTD21, KIF1A, LEP, LEPR, LIN7A, MAEL, MAGOH, MOCS3, MRGBP, MSLN, MTX2, MYH6, MYOCD, NDRG1, NFKB1, NSL1, OTULIN, PASK, PLA2G5, PLCH2, PLOD2, PLPP4, PLSCR4, POLRMT, PPARGC1A, PTGIS, PYCARD, RAB3B, RAB3GAP1, RBPJ, RGS14, RNF24, RPL12, SAMTOR, SLIT2, SMYD2, SORBS3, SP3, SPACA3, SPACA4, SPRED1, ST3GAL2, STAG1, STAT5A, SVIL, TAF8, TGFBR1, TGM2, TLCD3B, TMOD3, TOP2B, TOX4, TRPC4, UCHL5, UGT1A1, UNC93B1, WASHC2C, WBP2, WDR19, WDR5, WSB1

Column: NIHMS1554664-supplement-Sup_DataSet_4.xlsx-GO_ALS_AB-Unnamed_61
Genes (99): AARS2, ADAMTS12, AKAP13, APC, ATF6, BCL2L10, BMPR1A, C9orf72, CCNB1, CENPF, CNIH3, COLQ, CRYAB, CSK, CTDNEP1, CWC22, DEFB103B, DNMBP, DPM3, DYNLL2, EEF1D, EIF3E, ERBIN, EXOC8, FABP1, FXYD4, GABRA6, GATA6, GBA1, GDPD4, GOLIM4, HOXA7, HTR5A, IGFBP4, INSM1, KCND3, KCNJ2, KCNK17, KIT, LEF1, LIN7A, LRRK1, LRTM2, MAP1S, MAPK3, MED7, METTL21A, MIB2, MIOS, MYO1C, MYO1D, NAT10, NCKIPSD, NCOR2, NET1, NFKB2, NOS1AP, NUP155, P2RY12, PANX1, PCK1, PCSK9, PFDN2, PGGHG, PIBF1, PLA2G2F, PLCB3, PLD2, POLDIP3, POR, PRODH, RAB5A, RAP1A, RBFOX2, RER1, RGS14, RHNO1, RNF125, RPL23A, SCG3, SETDB1, SLC38A2, SLC75A1, SMAD7, SNCA, STARD4, STX2, TADA1, TANK, TINF2, TNFAIP3, TOMM40, TPM1, TRERF1, TRIM28, TYRP1, UBE2D3, UGT1A8, UTS2R

Column: NIHMS1554664-supplement-Sup_DataSet_4.xlsx-GO_ALS_AB-Unnamed_62
Genes (99): ABCA2, ABHD10, ACE, ALDH1L1, ALOX12B, ANK3, ANXA1, ARG1, ARID5B, ARK2C, ARPC4, ATG4D, B4GALT3, BAIAP2L2, BLZF1, BMP2, BMP3, BMPR1A, CAMSAP1, CAP2, CBX5, CDK5R1, COL6A1, COPS9, CREB1, CTBP2, CTCF, DAB2IP, DEFB4B, DHH, DUS2, DYNC1LI2, EDNRA, EEF1D, EGFR, EP300, FABP4, FBXL5, FBXW7, FZD4, GLRA1, GPC5, GPER1, GPX3, HSPD1, ICOS, IL12B, INSIG2, ITGB2, KAT7, KCNH6, KCNK15, KIF13B, KIRREL1, MAGOHB, MARS1, MCAT, MIB1, MTTP, MUC20, MYOM3, NCBP2, NMT2, NOX4, NRAP, NUCB1, OSBP, P2RY1, PCGF6, PDE4DIP, PDIA6, PLA2G6, PLD6, PPP1R13L, PSMD9, RGCC, RPL19, RPP40, RPS29, SFRP1, SIN3A, SKOR2, SLC2A1, SLC44A2, SLCO1B3, SLU7, SNCA, SPPL3, STAG1, TAF1L, THOC5, TMEM175, TRIM5, TRMO, UBE2T, UGT1A10, VAMP2, VIP, WNT3A

Column: NIHMS1554664-supplement-Sup_DataSet_4.xlsx-GO_ALS_AB-Unnamed_63
Genes (97): ABHD17B, ACOD1, ACSM1, ACTA1, ADPRH, AKAP9, APOA5, ARL6IP1, ARPC1A, ARPC4, ATP6V1F, BECN1, C2CD5, C9orf72, CACTIN, CAV3, CCN1, CDK9, CERS3, CLCNKB, CLTC, DCTN3, DEFB103B, DEFB114, DNAJC27, DOCK3, DROSHA, EBI3, EEF1E1, EGR2, ENPP7, FAM86B2, FBXO22, FBXO32, FGF18, FOXO3, GABRR1, GDPD1, GHSR, GPC6, GTF2H2, HBB, HMGN3, HNF4A, HNRNPK, INPP5K, JUN, KCNA1, KCNA3, KCNE4, KIF3A, LATS2, LCN1, LDLR, LPL, MGRN1, MLH3, MPZ, MSH2, MYLK3, NAT8, NHERF1, NQO1, P2RX4, PIGP, PIGR, PITX3, PLIN3, POLR2K, POR, PRPF19, RAD23B, RANGAP1, RCC2, RELA, RHOH, SARS2, SETD6, SHQ1, SIRT6, SLC16A10, SMAD4, SOAT2, SPP1, ST6GALNAC6, TGS1, TMED5, TPM1, TRPM4, TXN2, UBA52, UBB, UBE2D2, UGT1A7, WNT5A, WNT7A, ZP3

Column: NIHMS1554664-supplement-Sup_DataSet_4.xlsx-GO_ALS_AB-Unnamed_64
Genes (97): ACO2, ALKBH8, ANO1, APCS, APOA4, APOD, APOL2, ARF1, ARPC1A, ARRB1, ATP1B2, ATR, BMP7, BRK1, CALR, CAMSAP2, CAV3, CCN1, CCT6A, CEBPB, CHRNA6, CLCNKA, CNR1, COL6A1, CPEB4, CXCL6, DEFB4B, DKK2, DYNLL2, ENO2, ESRRB, EXOC4, FABP1, FBXO31, FOXN1, GDF15, GHRL, GLB1L2, GOSR2, GPR183, GTF3C4, HAX1, HCRT, HEXIM2, HHEX, HP1BP3, ICAM1, KCNA2, KCNMA1, KNL1, LAMTOR1, LPIN3, LRIT3, LRSAM1, MACROH2A2, MAGI2, MAPKAPK3, MINPP1, MLLT10, MRPL4, NAT2, ONECUT2, PCSK9, PGAP3, PIP4K2C, PKN1, PLCB1, PLCL2, PLIN5, PNPLA8, PPARD, PPM1A, RFTN2, RPL41, RPS15, SAE1, SELENOS, SLC29A1, SNRPD1, SSC5D, SURF4, TCN2, TGFB1, TGFB3, TRADD, TRH, TRIM32, TRMT10A, UBE2I, UBE2J2, UBE4A, UGT1A4, UHRF2, XCL1, ZC3HAV1, ZFPM1, ZMIZ1

Column: NIHMS1554664-supplement-Sup_DataSet_4.xlsx-GO_ALS_AB-Unnamed_65
Genes (93): ABHD3, ACTN4, AGRN, AKT1, APOC3, ASS1, AURKB, BHMT, CACNA1B, CCAR2, CDC40, CENPO, CLN6, CNGA4, CREB1, DMRTA2, EGFR, EIF4H, ERBIN, FBXW7, GABARAP, GBF1, GHRH, GLS2, GPAA1, GPC5, GRK2, GSTZ1, HMBS, HOXB3, IDE, IFIH1, IFT122, IL17F, IL5RA, INSIG1, KANSL1, KAT8, KCNA5, KCNJ10, KCNS2, KIRREL1, KLHL10, KLHL17, LARS1, LEFTY2, LYZL2, MAPK3, MOV10, MYADM, MYH4, NAA11, NEU3, NR1D1, OXT, PDE10A, PKIG, PLCXD3, PPP2R1A, PRMT2, PSEN2, PTH1R, RAB5C, REEP2, RELA, RPL18A, RPS28, RPS6KB1, RTF1, SASH1, SERPINA6, SERPINH1, SH3RF2, SOAT2, SPINK5, SRSF5, SRSF7, STUB1, SYK, TANC1, TBK1, TFIP11, THUMPD2, TNFSF11, TNRC18, TP73, TPTE2, TRERF1, TRMT5, TRPV1, WNT3A, XCL2, ZC3H12A

Column: NIHMS1554664-supplement-Sup_DataSet_4.xlsx-GO_ALS_AB-Unnamed_66
Genes (92): ACOD1, ADPRHL1, AKR1C1, ANK2, ANKS1B, AP4B1, B3GALT2, BCL2, BFAR, CCND1, CCT5, CENPE, CENPM, CIC, COL1A1, DDIT3, DDX19A, DHRS2, DLG4, DPY30, DRAXIN, ENO3, EPHA2, EPHB3, EPO, EYA1, GARS1, GHR, GIPC1, GPLD1, GPR68, GRIK2, H2BC21, HRC, IGFBP3, IL18RAP, IMPA1, IRF3, IRS1, ITGB2, KAT6B, KCNG2, KCNJ6, KLHL21, LAMTOR3, LAMTOR4, LDLR, LRP5, LRPPRC, MAP7, MCL1, MEPCE, MPPE1, MTA1, MUC16, MYO15B, NFKBIA, NPM1, NUP43, OSGEPL1, OTOF, PAQR8, PARK7, PARP1, PDE4B, PDLIM1, PHKG2, PIK3R2, PLA2G2F, POU3F3, PRELP, PTK2B, RNF8, RPN1, RPS27A, RSAD2, SCN2B, SELENOS, SETD6, SLC27A4, SLCO1B3, SNCG, SOHLH2, SPACA1, SPTBN1, STXBP1, SVIP, TET1, TTF1, TYRO3, WNT4, YWHAG

Column: NIHMS1554664-supplement-Sup_DataSet_4.xlsx-GO_ALS_AB-Unnamed_67
Genes (91): ABCG8, APOE, ARF3, ATP6V1B1, ATPSCKMT, AXIN1, CCKBR, CCN1, CDC50A, CDK5, CHRM5, CLGN, CPT1C, CXCR1, DDX1, DLG2, DMC1, DTD2, EGR1, EIF2AK3, FBXO9, FKBP1B, FKBP8, FOSB, GABRA5, GDF7, GLYATL2, GM2A, GPC6, H2AC25, HNRNPH1, HSPB1, IAPP, IFI16, IGFBP1, IL11, IL2RA, JDP2, KCNE1, KIF2B, LCE3A, LEP, LIN9, LRP1, LRPAP1, LRRK2, NEIL2, PAK1, PCK2, PEF1, PFN1, PIH1D1, PKIA, PLA2G12B, PLA2G4D, PLSCR3, POGLUT1, POMC, PPP1R9B, PROCA1, PTPRE, PYCARD, RAB3GAP2, RAB6B, RAE1, RAMP2, RNF166, RNF207, RPL17, RTN4, SFPQ, SNCA, SRSF4, SSB, STARD5, STAT3, TACSTD2, TCIM, TEX14, TGFBR2, TICAM1, TIMM17A, TRPC4, TRPM4, TTLL4, UBE2D3, UBE2W, UGT1A7, UNC5A, VTN, ZDHHC18

Column: NIHMS1554664-supplement-Sup_DataSet_4.xlsx-GO_ALS_AB-Unnamed_68
Genes (90): ALDOA, ANO3, APOA2, APOC1, BCL2, BRPF1, CAV1, CCR2, CCR5, CD3E, CDKN2B, CLCN3, DEFB128, DOT1L, DSC2, EFNA5, EIF3B, ENY2, ESRRA, ETS1, FBXL4, FERMT1, FOXA2, GLI1, GOLPH3, GRIA1, GTPBP3, HAVCR2, HMGB1, HNRNPF, HSPA8, HYAL3, IGFBP3, ITGB3BP, JUN, KCNA2, KCNB1, KCNIP1, KICS2, KLB, LBP, LCAT, LEP, LHX4, LYZL4, MAPT, MEN1, METTL3, MFSD2A, MUC5B, NCAPH, NEK9, NETO1, NOTUM, NTRK2, OSR2, PARN, PIK3R1, PPARGC1A, PRKCD, PRORP, PROS1, PSAP, RNF114, RNF168, RP9, SCP2, SGK3, SKIC8, SMARCA2, SMG7, SOCS5, SPRY2, SREBF2, SRSF12, STRN, STXBP3, SUN2, SUV39H2, TIMM10, TIMM8B, TNFRSF11A, TRAT1, TREM2, TRIP4, UBC, UBR5, WFS1, WNK2, XRN1

Column: NIHMS1554664-supplement-Sup_DataSet_4.xlsx-GO_ALS_AB-Unnamed_69
Genes (88): ABTB2, ACLY, ACSBG1, ADAMTS12, AGAP2, APOL6, ASS1, BDKRB2, CA4, CACNA1A, CACNA1C, CDKN1B, COA1, CRB2, CRYAB, CTSC, DCTN3, DCUN1D3, DISP3, DMBT1, DTX3L, EGFR, EPHA4, FBXO24, FGF9, FTO, GNE, GPC2, HEATR3, HIGD1A, HILPDA, HNRNPA3, HSPB1, IL6R, IP6K1, JAK2, KCNA4, KIF2C, KLHL17, KRT18, LEPR, LNPEP, LRRC38, MDM2, MGARP, MTG2, MUC6, MYOCD, NAGS, NAPEPLD, NCOR2, NINJ2, NOCT, OASL, OXTR, P2RX4, PARK7, PDE1A, PDE6G, PIAS4, PIGO, PLG, PRDM8, PRKAA2, QARS1, QRSL1, RACK1, RBL1, RIPK2, RNF152, SEC16B, SEC24A, SEPTIN7, SIX1, SRC, SRSF11, STARD6, STX3, TAF1D, TCIRG1, THOC5, TNFAIP3, TNFSF11, VCP, WHAMM, WNT1, ZNF219, ZNF639

Column: NIHMS1554664-supplement-Sup_DataSet_4.xlsx-GO_ALS_AB-Unnamed_70
Genes (89): ABL1, ADORA1, AMBP, ANK3, APOA5, APOF, ARIH1, CA2, CAMLG, CBX3, CCNT1, CCT8, CD36, CLINT1, CPSF3, CTSC, CXXC1, DACT1, DBH, DLGAP3, DPM2, DUS3L, EIF3A, ERBB4, FGFR4, GABRA2, GGA3, GJA1, GRSF1, HDAC2, HOXA7, HSF1, IDH3B, IFI30, IKBKB, JUN, KCNH3, KCNJ14, KCNMB4, KCNT2, KIF13A, KPNA3, LEP, LRRC15, LSM3, MALRD1, MCM5, MDM2, MEF2C, MUC1, NDUFS7, NEU3, NOC2L, NOTCH1, NUF2, OPTN, OR56A1, OSCP1, PARVA, PCSK9, PDE2A, PIGY, PLA2G2A, PLA2G4F, PLCD3, RAB8A, RARA, SERP1, SKOR1, SKP1, SLC11A2, SLC2A8, SLC39A13, SMAD3, SMPD1, SNCA, SORL1, SPPL3, STARD3, STX12, TAF6L, TENM4, TFDP2, TGFB1, TP53, TRIM6, TRIM63, UBE2R2, VDR

Column: NIHMS1554664-supplement-Sup_DataSet_4.xlsx-GO_ALS_AB-Unnamed_71
Genes (87): ABTB3, ACTN4, ADAM17, ADORA1, AGL, AGT, APOA4, ARHGEF2, ARL6IP1, BMP3, C1D, CHAF1B, CPEB3, CTU1, DENND4C, DST, ECI2, EGR2, ELANE, ENG, FABP1, FABP4, FBXO28, FBXW4, FNTA, FRAT1, GBA1, GDF5, GLB1, GLE1, GPR15LG, GRID2, GRM7, HNRNPK, HSD11B2, IGFBP7, ITGB3, KCNJ9, KCNK4, KCNMB4, KCNQ4, KDF1, KLHL26, KMT2D, LARS1, LCAT, MRPS31, MUC1, NAA15, NR0B2, NRP1, NUTF2, OR5T1, OSBPL9, PDCD10, PLCD1, PLCE1, PLOD3, PLRG1, PSPC1, RAB35, RAB38, RANGAP1, RER1, RPL23, RPS24, RTN4, S100A10, SELENOS, SFRP1, SLC1A2, SLC26A7, SLC2A8, SMAD3, SMAD4, SMARCD3, SQSTM1, SRF, SRPK2, STK3, TARDBP, TRIB1, TRMT44, TUBB2A, UBE3A, WNT7B, ZWINT

Column: NIHMS1554664-supplement-Sup_DataSet_4.xlsx-GO_ALS_AB-Unnamed_72
Genes (85): ABAT, ABHD6, AGRN, AMH, APOA1, ARL2BP, ATF1, AXIN2, B3GALT1, BAG3, C5AR1, CALCA, CCNT2, CENPK, CPEB2, CRYAA, CTNND1, DMRTC2, DNAJC6, ELANE, ELP3, ENPP1, EZH2, F2RL3, FBXL15, FGF5, FIG4, FOXC2, FTCD, FYCO1, GHSR, GLB1L, GRIA4, HDLBP, HGSNAT, HMGN1, HSD17B7, IDH1, IL1A, IL23A, ILK, INPP5F, IRX5, ITGB3, KCNB2, KCNK1, LACRT, LMBRD1, LRRC52, MED1, METTL25B, MOB4, MYC, NPAS3, NSG1, NTRK2, NUP43, NUP93, OSM, PELO, PLA2G1B, PLRG1, PODN, PRKCG, PRPF8, PSEN2, RAC2, RARA, RNF19B, RPL19, RPS21, RPS6KA4, SETD9, SLC29A1, SLC2A1, STAT3, TELO2, TESK1, TGFBR2, TRIM5, TUBB2B, UBA52, UBR5, UPP1, WNT3A

Column: NIHMS1554664-supplement-Sup_DataSet_4.xlsx-GO_ALS_AB-Unnamed_73
Genes (85): ABCD2, APEX1, ATP1A1, ATP6V0E1, BAIAP2L2, BMP3, CARNMT1, CASC3, CCNE1, CDK2, CDK5R1, CERS1, CHRND, CMTM8, CNN3, CNR1, COL1A2, CPEB2, DDX23, DRD2, DYNC1LI1, EGLN2, EIF3A, ENY2, FBXO6, FFAR2, FNTA, FOXM1, GCG, GPAT3, GRHL2, HOMER1, HOXC11, IL10, IRAK2, ITPR2, KAT2A, KCNH8, KCTD13, KRT6A, LIF, LIN52, MAN2A1, MPG, MSTN, MTF2, MYORG, NEURL1, NR0B2, NUSAP1, OPA1, OR56A4, PAQR7, PARK7, PDGFB, PIAS4, PIGG, PIN1, PLB1, PLCG2, PLPP4, PRELP, PRKCI, PRKD1, RAN, RRAGA, SCARB2, SCN2A, SCN3A, SH3BP5L, SKI, SLC5A7, SLC8A2, SMAD1, SMAD3, STX5, SYVN1, TAF10, TAPT1, THUMPD3, TMCC1, TP53INP1, TPRKB, TSC2, WNT5B
